Gene lists read by software from the paper's tables and supplementary files (Rummagene). Names were converted to human gene symbols, whatever the organism studied; row order is not kept.

Genes (24): CXCL14 DBH FCN3 FCN2 GPM6A CRHBP CFP CLEC4G HAMP CLEC1B ITLN1 MT1E MT1G MME HGFAC DCDC1 TIMD4 HHIP STAB2 CD5L MT1F IGF2 CCBE1 OIT3
Column: medi-102-e36474.nxml--Gene
Caption: for the prevention and treatment of HCC, we used microarray analysis to screen out intelectin-**1**  30 molecules with more than 50-fold difference in expression between liver cancer tissues and peri-cancer liver tissuesCRHBPMT1GITLN-1MMESTAB2IGF2HAMPCCBE1OIT3CLEC4MT1FDBHFCN3FCN2CFPDCDC5CD5LTIMD4CXCL14HHIPMT1EGPM6ACLEC4GCLEC1BANKRDHGFACMT1JP

Paper: PMC10695524
